Gene lists read by software from the paper's tables and supplementary files (Rummagene). Names were converted to human gene symbols, whatever the organism studied; row order is not kept.

Genes (27): EGFL7, EGR2, EIF2AK2, EIF3F, EMP1, EMP3, ENG, ENO2, ESAM, FABP5, FBXO17, FLNC, FLOT1, FLT1, FOLR2, FOS, FOSL2, GADD45A, GADD45B, GBP3, GFAP, GLIPR2, GLRX5, GPD1, LRATD1, TAFA5, TENT5A
Column: IBRA-8-78.nxml--Unnamed_2
Caption: We classified all genes into three groups, including 1**2**  The shared genes listSTAB1STAT1STAT2STAT3TAF4BTAGLN2TAPBPTHBS1THBS2TIMP1TNFRSF1ATRIB1TRIM25TRIM47TRIM56TSPOTUBB6UACAUBE2L6VIMVWA1VWFXAF1YARS2ZC3HAV1ZFP36ECM1

Paper: PMC10529176
